Paper: PMC7246638
Source: Rummagene, which extracts columns of genes from supplementary tables. Genes are given as human symbols even where the study used another organism, and not in the table's order.

Column: ijms-21-03194.nxml--Locus_of
Caption: genes varied between one (for cell division process) and nine (for cell activation process) (**Table 4**)  Values of fold change (FC) of genes with changed expression levels in at least six types/subtypes of MPS relative to HDFa cells (only in case of a significant change)IDNAJC3GATA2GPER1PRKCDDYNC1LI1RAP1ACD9TMEM30ACLUEXOSC9PLXNA1TMEM97KAZALD1TRPV2ARSAMFGE8
Genes (11): ARSB, GALNS, GLB1, GNS, GUSB, HGSNAT, HYAL1, IDS, IDUA, NAGLU, SGSH
